Paper: PMC8357136
Gene lists read by software from the paper's tables and supplementary files (Rummagene). Names were converted to human gene symbols, whatever the organism studied; row order is not kept.

Column: pone.0255085.s004.xlsx-Sup_Table_4-Gene_Common_Symbol; pone.0255085.s004.xlsx-Sup_Table_4-Human_Ensembl_ID
Caption: (**S4 Table**)  Top 50 conserved aging predictive genes.This table describes whether previous reports exist linking these genes to aging or neurodegeneration phenotypes in Human or another model organism.(XLSX)  Click here for additional data file
Genes (50): ACADVL, ATP1B2, BMP4, BRI3, CAPG, CASP6, CCDC183, CCHCR1, CCND3, CEL, CHCHD10, CHDH, CHKB, COTL1, CSTB, CTDSP1, DDIT4, DNAAF5, DNASE2, DPM3, ERBB2, ETHE1, F12, FBF1, FGF22, GADD45G, GINS2, GLI2, GNA12, GUSB, INHA, ITGB4, MMP28, MOXD1, NFATC4, OTX1, PAPLN, PGGHG, PPP1R14B, PROC, RPS6KB2, SLC66A1, TMEM134, TMEM216, TMT1B, TSEN34, VEGFB, VEGFD, VWF, XKR8

Column: pone.0255085.s004.xlsx-Sup_Table_4-Unnamed_240; pone.0255085.s004.xlsx-Sup_Table_4-Unnamed_241; pone.0255085.s004.xlsx-Sup_Table_4-Unnamed_242; pone.0255085.s004.xlsx-Sup_Table_4-Unnamed_243; pone.0255085.s004.xlsx-Sup_Table_4-Unnamed_244; and 16139 more
Genes (6): CCDC183, CHCHD10, CHKB, CSTB, SLC66A1, TSEN34

Column: pone.0255085.s005.xlsx-Sup_Table_5-Gene_Common_Symbol; pone.0255085.s005.xlsx-Sup_Table_5-Human_Ensembl_ID
Caption: **S5 Table**  Novel 22 conserved aging predictive genes.This table describes previous literature of listed genes, along with references.(XLSX)  Click here for additional data file
Genes (22): CCDC183, CCHCR1, CEL, COTL1, DDIT4, DNAAF5, DNASE2, DPM3, F12, FGF22, GADD45G, GINS2, GUSB, INHA, PAPLN, PGGHG, PROC, SLC66A1, TMEM134, TMEM216, VEGFD, XKR8
